Paper: PMC8815250
Source: Rummagene, which extracts columns of genes from supplementary tables. Genes are given as human symbols even where the study used another organism, and not in the table's order.

Column: 13046_2022_Article_2265.nxml--Gene_symbol
Caption: filtered, this allowing the identification of ten genes significantly associated with chemotherapy response (Fig. **2**)  Ranking using Random Forest Classifier (RFC) of DEGs identified by Wilcoxon testGNG11SLC15A3PLCG2IGFBP7CKBRNF24CTNNBL1UQCC1TSPAN31TTI1
Genes (10): PLCG2, CTNNBL1, TSPAN31, RNF24, UQCC1, SLC15A3, CKB, IGFBP7, TTI1, GNG11
